Paper: PMC5250613
Gene lists read by software from the paper's tables and supplementary files (Rummagene). Names were converted to human gene symbols, whatever the organism studied; row order is not kept.

Column: nihms797852.nxml--Antigens
Caption: performed as described elsewhere.34,35 The primary Abs used in this study are summarized in **Table 2**  Primary Abs used in this study*CD4**CD8αCD68CD163BDCA-2CD123c-KitCCL3CCL4CCL5CCL20IL-8IP10CCR5CCR6CXCR1CXCR2CXCR3BMK13CD138DC-SIGNS100BFascinCD83CD1aLangerinElastaseNKG2ATryptase
Genes (18): CCL20, CCL3, CCL4, CCL5, CCR5, CCR6, CD163, CD4, CD68, CD83, CLEC4C, CXCR1, CXCR2, CXCR3, IL3RA, KLRC1, S100B, SDC1
